Source: Rummagene, which extracts columns of genes from supplementary tables. Genes are given as human symbols even where the study used another organism, and not in the table's order.

Genes (2488): KANK1, GPRC5B, SCARB2, ZBTB35, CD164L2, FRK, MINDY2, RNF6, PPP1R12B, WDR37, BTBD1, FCGR3A, NUDT17, ELP5, KLHL28, NRARP, FAM222B, PCDHA7, SMO, HNRNPUL2, RBMXL1, DTD2, TFPI2, FAM219B, LINGO2, LIMD2, PDZD2, THAP11, LHFPL2, EML4, STAT5B, MMP16, SLC1A2, DNM1, SOWAHA, PPM1B, GNL3L, PRKAG2, EEF1A1, EPB41L3, S100PBP, LMOD1, CDK8, ALDH3A2, ARMC1, KCNAB1, CREB1, ACOD1, PSMF1, RABGAP1L, CYGB, CRTAC1, AJAP1, SFXN1, ATP8B1, TRIB2, LPXN, ERBB4, YAF2, PPARGC1A, FBXO40, AWAT1, SLC23A2, ADARB1, CYP2B6, MOSPD1, BLCAP, DLG2, TAP2, MYT1L, P4HA1, EPS15, INSYN2A, ARRB1, ARIH2, MIDEAS, KLF12, AMD1, KIF2A, EGLN1, TMPRSS11A, LCLAT1, UBR5, INTS2, SLC1A3, BCL11B, KCNJ1, ITGB1BP2, ABI2, HNRNPA3, NTRK3, ICMT, WASHC4, TMEM135, FRMD8, PATJ, BCL2L15, FBXO28, PIK3C2A, CLASP2, NRBF2, EIF1B, CTTNBP2NL, BTF3L4, MAML3, PSD3, BEST1, CASQ2, ORC2, SPOCK1, APOBEC3F, FIBIN, DGKG, ESRRG, IL6ST, SRGAP2, NPTXR, ADGRL4, DVL2, SMIM15, ZNF280C, MAGEB2, CRYBG3, MON1B, PSMD3, INO80, RAC1, TAS1R1, PRTFDC1, NOL4, KAT6B, FAM169A, PHACTR3, ENAM, PIK3R3, PAIP1, PLCG2, CYBRD1, KLHDC1, MIB1, SFT2D3, C1QTNF8, PRPS1, NSD2, SLC14A1, ANK3, DNAAF5, THTPA, DPH2, WLS, ALDH1A1, PLEKHA1, IRAG1, AFF2, ANKRD28, AGO1, CD226, PAX4, TET2, CUL5, NEMP1, FAM216B, DSTYK, HSP90AB1, NARS1, CXCL11, TMEM132D, CHST7, MTO1, IL18BP, VSTM2L, DENND2B, RBBP6, SPOPL, SENP1, PATZ1, NGFR, TMEM184B, PGM2L1, USP9Y, CFAP77, BAGE5, PABIR1, SEC14L2, MTAP, SEC22C, UEVLD, SYT7, SH3TC2, RBP1, SMARCAD1, ATG12, CRIM1, DUSP5, NR6A1, SCG3, KANSL1L, PDCD6IP, SPATA2, TRIM14, PLEKHA3, SUDS3, NSUN4, MAN1A2, PREB, CDKN2A, NFIA, TARDBP, TMF1, KL, RGS16, PCDH9, DEK, SLC33A1, NELFA, DCX, TOX, ADGRL3, DAB2, GRPEL2, KCNQ3, ZNF28, MOCS1, POLR2M, AGPAT4, EPC2, PPARGC1B, SYTL4, ARK2N, LRCH1, SSR3, SPTSSB, ETF1, SKP1, NCOA3, GEMIN2, RIMOC1, KLHL8, CD302, G3BP2, ZBTB26, NT5DC1, EDN3, SLC2A13, PPM1H, SLITRK2, ING3, BLID, PEAK1, PDE7A, UBXN7, DBX2, ZNF605, TNRC6B, FOXO4, MAK, TMEM25, CTIF, BDNF, ZFAND1, PROX1, TMEM192, CDK19, CHMP2B, RALGAPA2, NOVA1, CDCP1, CHD3, EIF4A1, SLC49A4, RSPO2, PHACTR2, EFNA1, WDFY2, RABEP1, TCF20, IMPDH1, SLCO4C1, FBXW2, MBD6, NLGN2, FEM1C, ORC5, AEBP2, SEMA6D, SLC25A5, LMLN, PACSIN2, SLC48A1, PPP2R5E, FCHO2, BTBD7, ST6GAL1, FGF11, DHRS4, MRAP2, DACT3, CHST14, NIPBL, DUSP16, ATP6AP2, FASTK, LTN1, IRX3, TACC1, YTHDC2, ZDHHC5, HES7, RUNX2, ATP7A, ZNF592, SLC9A6, CDC42EP4, MANBAL, MAP2K3, LRRC58, SDAD1, SLC7A1, SLMAP, ZNRF3, ESR1, WWC2, NRP1, CASP8, SLC22A10, BMPER, COL1A1, WNK1, PDGFC, SOCS6, ILDR2, VSNL1, TSC22D1, COL4A6, ACSL1, SIN3A, LRP8, DCBLD2, RIMS3, YPEL2, TTC33, SOX2, OGFRL1, PLEKHA6, C3orf62, VDAC2, ZBED4, CDH9, GABRE, GRK5, SIPA1L2, CSNK1G3, ZC3HAV1, CTDSPL2, PDE4B, FKBP15, FAM135A, EDEM3, PIGM, HUNK, WWOX, PCDHA8, PAIP2, EFNA5, WNT10B, UTP25, FZD4, ZSCAN2, DST, DISP2, HEMK1, PCDH19, CTPS2, SIRPA, HNRNPUL1, MARCKSL1, LIMK2, LTB, UGT2B15, OTULIN, DHX15, ZNF562, TGOLN2, ABCC5, EIF3J, MAGI1, MEAF6, STIM1, SLC9A8, SERPINA4, SMOC1, SYNCRIP, DTL, KCNH8, ABLIM2, GABRA5, CEP112, LEMD3, TNFRSF19, CLDN1, GPRASP3, MRPL57, LRRC15, STAM2, DPYSL3, RAPGEF1, NNT, HMG20A, TMEM248, PRKACB, RAP2A, CES3, KDM5A, ERG28, RAB21, ITGA9, TENT5C, SEMA6A, SYNC, SMAD4, KCNK10, SNX7, LAMP5, DCTPP1, GOLGA6L9, UBE2V1, MPDZ, NDC1, GNA12, TRAF3, RCAN2, SPATS2L, CDK14, ADAMTS7, OPCML, EEF2K, SULF1, RABL3, ABHD2, HAUS6, RNF144B, TADA1, ATPAF2, FGA, NAP1L1, AEN, NKIRAS1, TRIB1, NMNAT2, HAS3, TOB2, VCL, GLRA3, PROP1, ARHGEF12, EIF1AX, SLC18B1, FOSL1, FBXO3, CUX1, RAPGEFL1, SLC12A6, ADO, MAF1, ABHD3, UBE2Q1, KRAS, RASSF4, RIMS2, SLC10A7, MIA3, CD55, SUMO3, TFEC, PDXK, CHTOP, TCF21, NUP58, ANGPTL4, HAS2, CNTFR, CAPN7, ARMC8, RNF169, CNTN5, SGCZ, ZFP36L2, MYO10, GLUL, RBPMS, BMP1, FKBP5, ZNF813, MPP4, IPPK, CEP128, HTR4, OTUD6B, CLIC5, ZNF607, OPN3, ZNF800, SH2B1, SLC16A2, TENM1, CPPED1, DYNC1LI2, STAG2, RAN, TSPYL1, SLC13A1, B4GALT6, ZNF618, RPRD1A, CCDC121, CLCN6, ZMYM4, MBNL1, GOLGA8B, ANKRD52, DUSP3, RNF144A, KATNAL1, BCL2, STPG2, APBB2, PAN3, PTGS2, EI24, KLF9, PLEKHA8, RSBN1, NUP188, BTNL3, EXOC4, PPP1R12A, KIAA1549L, SAP130, GRIK3, MLEC, XAF1, PKHD1, TSHR, SMC3, EIF4G2, GRB2, PCDHA3, SHROOM4, PRDM10, FTCD, PTK2, SPPL3, SAE1, USP15, GYPC, TOP1, SGPP1, IGF2, PDE7B, SMARCD1, KCNK12, KCTD6, BAZ1A, DYDC2, OPA1, PCDHAC1, DR1, ZBTB7A, CELSR3, TRIOBP, SLC7A11, C1orf56, GDF11, CUL3, PCDHA10, GM2A, SMURF2, CUX2, SLC6A16, PSD2, FAM171B, CNGB1, PLCB4, DENND10, ZNG1E, TMCC1, C6orf120, UFD1, DPH1, HSPB6, PAPOLA, WDR27, CHTF8, DICER1, GHDC, GLYAT, RRAGD, ZNF615, TMTC1, KRT12, UPF1, MEIS1, CCDC126, BICDL1, STX16, FMNL1, FGF5, SDC3, TWSG1, STK16, SELENOI, PDK1, SYT10, CCND2, USP37, ATP2C1, ATP6V1A, PRDM2, USP39, ARNT, CLPB, FYTTD1, SYT12, DCLK1, SYNM, DNAJC11, SLK, UBXN2A, SCRN2, CPEB3, NCDN, ZFP3, STC1, RAB27A, ATRN, TGIF2, NDST1, GPR137B, CNOT6L, ZNF185, KDM3A, NHS, CEP170, LSM12, CYP2U1, SBK1, FSTL5, PPP4R1, NEBL, FAM120A, TSC1, SOAT1, RB1CC1, GPD1, BNC1, ZDHHC9, ARID1A, MTURN, GPD2, TM9SF4, ZZEF1, CNOT6, IKZF4, OTOR, ARV1, PRRX1, SLC26A3, PPP5C, F5, ARPC2, CDHR1, BCKDK, HGF, STK35, TGFBR2, SSR1, SMARCE1, ATP5F1C, AFF3, FAM76B, C2orf42, PPP1R16B, AP1AR, RNF170, FBN1, ARF3, GPX8, HSPA2, SC5D, RPGRIP1L, CACNA1D, LTB4R, PCDHA12, SCN5A, TRIT1, TRIM23, HTR3C, MLXIP, C21orf91, ZFP36L1, NR1D2, PLCB1, CCDC186, SLC35H1, UPF2, PUS7L, CSGALNACT2, ANKS1A, SOBP, SSX2IP, EPHA10, ZNF354C, HOOK1, SPIC, TP53, CALB2, BBOF1, PDIA4, MTMR6, AKTIP, GOLGA8A, LZTS3, AMMECR1L, PIK3CA, RBM27, GGCX, RFC1, UBE2D2, PKP2, GARRE1, PCDH11X, PRKAR1A, EIF4ENIF1, SLC4A4, ZNF518B, MGAT4A, TAB1, NFATC3, MBNL2, POU2F2, ILRUN, PTGS1, NRAS, CHERP, BAAT, LRP11, TOGARAM1, CYP26A1, POGLUT1, UBN2, OTUB2, BCAT1, CYP26B1, ELAVL2, GLYATL1, AK5, ZNF792, TRDN, CHUK, PKP4, EXTL2, NECTIN2, ADIPOR2, ZNF415, TGFBR1, PCDHA9, USP9X, TBC1D19, ANKRD55, PCDHA1, SLC4A8, ADGRF1, ZNF776, EIF2B2, CALM2, PLCH2, ZCCHC14, MED29, RAP2C, KMT2A, ATXN2L, SGPL1, FBXL5, KCNH4, ZFPL1, ZNG1A, CLSTN2, PCDHA6, LRRK1, CDK6, PRDM15, CIT, DERL1, LIN28A, WIZ, SAR1B, ZXDC, KDM6B, DACT1, ZMYND11, NANOS1, EFNB2, COX19, EDNRB, FN1, EIF2S2, MIER1, MRTFB, NEGR1, PPP3CB, CDK12, RUFY3, OPA3, ARID5B, CLOCK, HAPSTR1, PPP3CC, PDCL, DOCK9, IDH3A, CAND1, SHC4, WDR26, KLHL18, PLAGL2, LBH, MKNK2, BAG4, MRPS25, SLC35F6, HMGN3, MNDA, HTT, CBX1, GALNT13, F2RL2, NTRK2, HLCS, MYCN, NLK, SERPINB2, THRA, C1orf115, TMEM40, SLC4A7, PLEKHG1, TMEM181, KBTBD8, BCL7A, WDFY1, PVR, PPP2R1B, ZNF706, PCBP1, CREBBP, SRSF9, CLIP3, NR1H4, EIF4G3, UBTD1, PTP4A1, IL17RB, GRIK2, PLCG1, PRPF38B, SMURF1, BAZ2B, PPP1R7, ACKR4, KPNA3, OLIG3, PAG1, TBC1D15, ENTPD1, YWHAZ, DCAF12, ZCCHC24, SGTA, GPR85, EIF2S1, CREBL2, RASGRF1, IL1RAP, TRPV2, KMT5B, SCIMP, RNF217, MTMR3, CTBP2, RASSF2, KLC2, IGFBP5, ZBTB7C, BACH2, PRRC2B, ODF2, RETSAT, FOXA1, SMG7, HIPK4, PEG10, CHML, SERINC1, CCDC136, RAD18, ARRDC4, MTPN, ADAMTSL3, TREM2, FOXJ3, PEX5L, PPTC7, ZMAT5, RERG, PHC2, DNAJC6, TOMM20, GHRHR, BCL7C, GYPE, XK, PEX5, WDR77, SOHLH2, SHTN1, PPP1R2, ARMH3, AFF1, RBM4, MPV17L2, SERP1, TMEM64, UFL1, GMFB, BAZ2A, ITGA5, TRIM27, ERMN, AFAP1, UBE2L3, FAM47B, USO1, LHX8, SEMA4G, LRRC8B, ADPRM, MTUS2, IBA57, WDR82, SLAIN2, ZEB2, GDE1, P2RY1, PRIM2, ZNF362, SRSF10, THUMPD1, ROPN1L, RSPO4, ATP10B, METTL4, TMEM131, USP6NL, PCGF5, ZNHIT6, FBXO46, GJC1, GPR62, CCPG1, PDE11A, RRN3, SSX5, CPEB2, FOXN2, LRBA, CD40, HNMT, ADAM19, DNAAF9, PCDH11Y, CCNT2, EDA, METTL21C, ACVR2B, SGK1, CACHD1, ASAP2, OLA1, MNT, GNG12, GSG1L, KLHL32, IER3IP1, CA12, MARCKS, ZKSCAN5, GOLPH3, DIAPH3, RACGAP1, TOMM7, EPB41L5, ADCY6, RORA, HS3ST2, SH3BP2, SRRM4, ZNG1B, BTG1, PCDH17, CSNK1G2, CCNP, MTSS2, UQCRB, DYRK2, MAML1, QKI, SYT14, MYB, PGM3, TMEM245, HDAC9, SECISBP2L, ATP2A2, SLC22A3, PIWIL4, RNF112, TEX2, CDK16, MXRA5, RAB15, ACTA1, SESN2, ETV1, MAPK6, SYT11, SLC38A1, VEGFB, GATAD2B, SUV39H2, GRHL1, ITGA3, TRIM25, AMOTL2, CCNB1, PPARA, SETD2, PPP2R5D, GNG2, PIK3CG, CTSS, XPO1, COX8A, MFAP3L, GORAB, XKR4, IL25, RMND5A, SIKE1, NHSL3, CBL, PABIR2, GNE, GTSE1, IL33, TCHP, MYOT, SLC1A1, ARL8B, IREB2, USP44, FAM168A, SLC44A1, GOLT1A, ADGRG6, ZNF827, MATR3, PUM2, ARL14, BCL2L2, IL17RD, XRCC5, CEP57, CTNNA1, MIEF1, THAP2, CSNK1G1, CHRNA5, NUS1, NRK, CDC25A, DNAJB1, ERBB2, MME, RNF19A, CDC42SE1, VTI1A, RELT, RPAP2, EDA2R, NAV1, CASKIN1, RPL7, MAN1A1, ARMC7, TBP, CISD2, ZNF507, GOSR1, CAV2, RANBP2, GOLGA6A, RALY, DOCK5, RAF1, BCL2L11, UBE2E3, COPA, KRT10, LHX2, FAM168B, DNMT3B, COX11, CADM1, TNS1, ARHGEF7, AGFG1, MYO5C, GRM1, ANGPTL1, LZIC, FMR1, CDK13, SEC61A1, DHX35, MATN2, NR5A2, RRP1B, CCDC77, ROR1, ZNF322, SHPK, CRHBP, STAT3, KMT2C, MKX, RASGRP3, NDRG2, PTGES3, SCYL3, ZC3H6, ELMOD2, PCDHAC2, HIPK3, MPZL2, NXF1, NAALADL2, ESRP1, FCRL2, TBC1D12, FNDC3A, CDON, ITCH, DRD5, ZNF711, SPTBN1, KAT6A, ST3GAL4, PDHB, RTN4RL2, PCDHA2, TC2N, CREB5, RAB6C, RPS6KB1, DCP2, BEAN1, MCFD2, G0S2, C18orf21, SPRTN, C3orf70, MATN3, PPP1R8, OGDH, CYP19A1, IVD, SRXN1, NPY2R, SEL1L, PLPPR2, ENOSF1, XYLT1, MEGF10, GPX3, HACD1, SACM1L, BMP3, TMC8, AHRR, SSX4, IFFO2, ZNF536, XPO4, SOD2, BMI1, FZD7, RUVBL1, REPS1, CLCA2, FOXP4, NUDT2, RIOK2, TRPC5, ZIC5, CLEC5A, PIM1, RBMS1, SERTAD4, PARVB, SPRY4, METTL8, TENT5A, C5orf22, C1QTNF6, PNPO, LAMTOR5, SLC2A12, ATXN7L3, METTL1, CMPK1, SLC26A7, ACSBG1, LTBP1, ZNF628, SOCS5, KCNK15, DIP2B, RGS6, NKTR, FOXP2, ATP11C, ZNF587, ETNK1, RASGRP1, LNPK, ARID1B, LMX1A, USP46, XIRP2, TMTC3, ADAT2, COL5A2, FCHSD2, MSTN, MASP1, HDGF, DCAF12L1, FANCC, NRIP1, RAD51, PPP1R3A, IPO5, ITGB8, UBTF, CHIC1, MYO15A, PIGU, TMEM106B, EHD4, OTP, CDC50A, ARHGDIA, POFUT1, HBS1L, RPS6KA6, RNF38, BEND6, DNAJC30, ARHGEF4, BRPF3, KDSR, CYP24A1, ATAD2, CYB561D1, SV2B, BEX4, KYNU, NRG1, TRAIP, ZRANB2, MED21, PACS1, MTM1, AQP4, ONECUT2, IGSF3, AP1G2, ADAMTS18, CYB5B, WIPF1, RARB, TRIM59, STX7, PCMTD2, CLIC6, ERICH3, HTR1D, NUMB, KIF14, XPO7, FOXN3, VCF1, CNOT2, VSIG10, HCN4, RNGTT, CALCOCO2, CMTM4, EDN1, TMOD1, LRRTM3, NR3C1, PAIP2B, AGO2, RAB6A, JAM2, CCDC88A, PCGF6, NLN, GUCD1, PRDM1, EIF4E, PDE4DIP, ARHGEF19, SPCS2, NFE2L1, DESI2, ADD3, KANSL2, SRSF2, COCH, FAM110B, TRPS1, ATAT1, SNTB2, IRF2BP2, QSER1, CAMTA1, ZSCAN22, AXIN1, ADCY1, SQOR, LEAP2, HTR2C, ATXN1, TSC22D2, STIL, CEP68, CYB5R4, ATP2B4, KIAA0040, SRSF11, HS3ST3B1, PLEKHM1, RPE, SERPINE1, SNX13, DRC8, KPNA6, PBX3, ACVR1, DNMT3A, MESD, NR4A3, TENM3, CD34, GBA2, MMRN1, PALM2AKAP2, MRPL42, KLHL3, MKNK1, ZBTB5, CDV3, COL19A1, PHF20, CMTM6, LIN7C, MLH3, AGPS, AP2B1, OSBP, TTC39A, RALGPS1, CASK, ARCN1, YWHAH, VWA3B, ZMYM2, EIF4EBP2, SCN3A, CUL4A, HOMER1, RRAS2, ADPRH, NFASC, PJA2, HBEGF, OASL, COPB1, SYT1, GABRB1, ITK, WNT7A, TMEM65, DIPK2A, FGFR3, ARID4B, VEZF1, CTF1, ARHGAP5, CD83, FOXL2, PHLPP2, GSR, CASP3, TPD52, ARL4D, CANX, SPTAN1, TMED5, INSR, DMRTB1, MAP3K8, WDR55, RBM33, PHACTR4, ZNF236, POM121, GNAL, MTMR2, SKP2, INTS6, BAP1, CUTC, FOXO1, NCAM1, ISL1, EBF3, NT5DC4, DAD1, ID4, ATG16L1, DYRK1A, SEMA3A, NHEJ1, MAT2A, TTBK1, LPP, KIFC2, RBBP5, SLC15A4, SMC2, WASL, ZNF582, MAPK1, ZNF687, KIF5A, ADAR, CEBPG, TLE4, SMARCA5, SLC46A1, YY1, KCNK2, PPM1F, ADAM7, ZNF283, RNF2, TRIM9, PWWP2A, CHST9, AKR1D1, SLC16A12, POT1, YIPF5, FAM193A, CPS1, LDB3, CLN6, MAB21L1, DMRT2, PHF8, IGF1R, KIAA0232, SMU1, FSCN3, AGPAT5, AKAP13, PI15, TEX15, IGF2BP1, RAVER2, ENAH, SFR1, PCYT2, ACAP2, EPDR1, KPNA1, SLC30A5, GPR155, TIMM17B, SLAMF1, SLC17A6, PSPH, CACNB3, LYST, SLC38A2, KCMF1, BMP2, FBXL3, AP1G1, YBX1, KCTD15, ZCCHC2, HIBCH, APPBP2, GABBR2, SORCS3, MYO5A, NEK9, C2CD4A, USF3, RFTN2, EIF5, LVRN, CPSF6, CLUL1, CAPRIN2, ABCB10, VLDLR, MED13, LRRN3, CCN2, BSDC1, UBE2J1, PSEN1, NFIB, SMAD6, TXNIP, TRAPPC8, MAP4K4, SHISAL1, ZMYND8, ABCA1, ZNF37A, FAM53C, OGT, FOSB, CPSF7, CXCL3, FANCD2, SEC62, TIGAR, IL16, ABI1, USP31, CRCP, EXD1, CTSL, TRAF4, PLCH1, LRATD2, ZNF691, SPOCK2, LARP4, TRIM2, LAIR1, OLFM3, ZCCHC17, KLHL36, AKAP7, RASSF5, YES1, CDKN2AIP, CDKN1A, MTMR10, HAO1, CMTM3, REEP1, FAM8A1, RBM15B, IRAK1, TRMT11, BLTP2, GLO1, CAB39, PHOX2B, PXDN, VSIG1, SLC22A2, RAB11A, CADPS2, CHST10, SLC16A7, PAPOLG, ADGRB3, DSG1, FBLN5, ZXDB, CLU, MAP2K7, HSPA4L, FNDC3B, TENT4B, CREBRF, MYF6, ROBO2, PPP1CB, TNRC6C, NXPH1, LCMT2, AHCTF1, DCUN1D4, DND1, POLA2, TMED2, FANCA, STUM, LPCAT1, EPB41L4B, SDE2, TMEM35A, RIT1, SNX27, PCGF3, DNAJC18, RGS12, FSTL4, SPDYE1, LHFPL3, ENDOD1, VKORC1L1, ILF3, ARFGEF3, EGF, VGLL4, TSSK1B, YTHDC1, PEX11B, CFL2, WFDC8, TMEM154, UBP1, CNBP, PIKFYVE, SYT4, FBXO17, BANF1, LRIF1, SCML2, NBEA, SLITRK1, STK40, SLC27A4, RHOQ, NOL12, SF3A3, SLC6A8, MAP2K4, SUN2, ATP8A1, ANKFY1, PLD1, EEIG1, WAPL, VMP1, XRN1, RHEX, KSR2, TMEM14A, ITGB1, USP8, IRS1, YTHDF1, NATD1, EIF2B1, CCNK, RND2, ZNF207, MAU2, PMAIP1, MMP24, DSCAML1, PRSS23, PTGFRN, SLC7A6, GREM2, ANO4, PWWP3B, MED26, SLC30A9, TMPO, AKAP6, TIMM17A, PLXNC1, KCNH1, PKD2, SURF4, CDIN1, MSL1, RCOR1, INMT, MKLN1, DPP3, SLC30A4, BMF, EXOC7, CLTC, GSK3B, AMMECR1, EIF5A2, SRSF6, SCYL2, ZNF627, PKP1, KMT5A, FAM107A, SOX12, SCAMP1, SCN9A, IP6K1, DCLRE1B, LTAP1, CRH, ZFPM2, HMGA2, DRP2, ARHGAP15, GLDN, N4BP1, TBL1XR1, TSTD2, WDFY3, CRK, CALM1, LENG9, CHST11, NCBP3, TENM2, RHD, GOLGA8G, COMMD7, C17orf58, PLA2G5, CEP41, LPGAT1, SGMS1, STRN3, ITPRIPL2, MSANTD2, AKAP11, TULP1, SAMD12, ALDH18A1, ZBTB1, KCNE5, RAB3IP, EFNB3, TTC31, KLRD1, ATG14, STBD1, SMIM12, CLEC2D, CREB3L3, WWC1, SIPA1L3, RAPGEF5, LAPTM4B, CYTH3, NOX4, CD36, EDARADD, CLEC16A, PUS7, NF1, H3-3B, SRSF1, BLZF1, ZNF124, SH3D19, HOOK3, XPR1, RPGR, ST6GALNAC4, UFM1, GNAO1, CNTN2, ARSJ, EN2, ZNF398, CRISP3, IKZF2, PCDHA11, SLAIN1, ARL5A, DDX3Y, TTC9, ENG, ZNF219, CRY1, PLCXD3, FAM13B, GRIN3A, TCF4, YARS1, PTGDR, RNMT, RIGI, ABLIM1, SNRNP48, ADGRA2, SCN2A, SERINC4, INA, NTNG2, GRPR, ANKH, IL18RAP, COL4A2, PDPK1, BTG2, RAD54L2, PLOD2, TECPR2, SLC4A10, DAW1, BMERB1, XCL1, GPR171, BACE1, MZT1, B3GALT1, KDELR3, BICD2, CRCT1, RPL15, MYBL1, ZNF518A, ARL5B, RBM46, HABP4, NET1, GABRB2, NIBAN1, PTPN2, ZNF197, MS4A2, PPIL4, MYRF, CCSER2, DHRS12, IL13RA1, UBE2H, PCSK1, ASCC2, BSN, PRLR, PCDH10, BCAS1, LUZP1, ATP1A2, FZD3, ACOT7, ZFAND4, ZKSCAN1, LGR4, ZC3H7B, MAPRE1, PCNP, SLC6A15, TMEM127, ANKRD6, SLC16A4, DCTN5, PSMG3, TUBGCP5, ARF6, FIGN, OCRL, NFAT5, GRSF1, RSF1, FZD8, SLC71A2, SSBP2, PTPRK, SMAP1, MGLL, DHX33, HECW2, AP3M1, PKIA, TOMM40L, SCD, CLEC1A, SMG1, ABCG4, HS2ST1, MYO1C, FOXD3, SLC20A1, RUSF1, ANO3, HYCC2, SLC5A7, MAFK, PXT1, FOXG1, BNC2, DOCK4, FOXF2, CCND3, ANGEL1, PAX8, CAPNS1, DCAF5, TLK2, ABT1, RAP1GDS1, ENKUR, FCGR3B, ZDHHC17, KDM6A, TNPO1, CD2AP, SCAF11, FZD5, DYNAP, PSEN2, PDGFRA, FGF2, STK4, MAP2K5, MON2, AKIRIN1, SLAMF6, HSPD1, STXBP4, DMD, SMC1A, ASIC4, STX1B, NT5E, TEX10, MLLT10, NAB1, ARMCX2, PISD, CYCS, KPNA5, ZNF384, PAWR, PAPOLB, DXO, CFL1, PTBP3, NRCAM, PEAR1, PLEKHG4B, LRP12, B3GNT9, MXD4, COA7, TMTC2, HDAC5, MIOS, FDFT1, ANTXR1, ICA1, PRPS2, FRMD4B, TP53TG3, ZNF609, LMCD1, ERP29, ZBTB37, JAZF1, DENND5A, ACOT11, PCDHA4, UBL3, DDAH1, GCOM1, GRB10, CRACD, ULK1, CDKL4, CCDC69, ILK, DFFA, RSAD2, APCDD1, FGF7, CDC25B, BAZ1B, DDX3X, SRRM1, HPSE2, NPEPL1, KCNMA1, PIPOX, BACH1, ELMOD3, ZNF655, RICTOR, ARFGEF1, PITPNA, YOD1, CGGBP1, NID1, RNF125, ITLN1, TUT4, ST3GAL3, FRMPD4, GPR158, USP35, FGL2, TBC1D4, APOL3, CDNF, C5orf24, TESMIN, LGI2, CA7, CELF2, SMAD7, OXTR, MTFR1L, KLHL4, RAP2B, HSPA5, ATP11A, KMO, CXCR2, PDE5A, HHIPL1, RAB11FIP3, STON1, ZC2HC1C, KIRREL1, RIOK1, ITM2A, SYNPO2L, KAT7, ZNF697, DCAF7, GLYR1, EAF1, RAB30, CCNJ, VEGFA, RUNX3, MYCL, NAA40, JMY, PTPRC, RFC5, AVL9, XYLB, NUP210, SERTAD2, PI4K2A, DYNC2LI1, FBRS, KLHL7, CHD6, DNM3, MS4A1, ADPRS, LPAR1, LIN9, NIPA1, SLC25A24, LIN28B, HAPLN1, CBX3, OSBPL9, CRISP1, DLX3, DACH1, CLCC1, ASF1B, EPG5, CLDN4, ZSCAN20, STAT4, SLC26A2, NUP98, RAB2B, PTEN, EGLN3, SOX5, ADAMTS5, FBXL17, NUAK1, POLDIP2, ZNF148, MAGIX, NEUROD1, DLC1, TRAT1, ZBTB18, CFAP157, KLHL6, SH3PXD2A, TANC1, TMEM47, SH2B3, LRRC1, BAALC, HIC2, GAB2, UBAP1, TEF, KLHL9, TGFBR3, OSMR, PPP2R5A, KLHL24, MRPL3, ATP2B1, COL1A2, VIP, NEFL, NUDT21, N4BP2L1, HOMER2, ALG10B, TMEM26, UBE2D1, OST4, GALNT7, ARHGAP26, TRIM33, PEF1, RCBTB1, DIDO1, ADGRL2, F13A1, PTPN3, MID1, ZNG1F, TMC7, MFAP5, CHD2, KIF1B, PPP3CA, AAK1, RGN, KLF3, WDTC1, TRIM44, MPHOSPH6, CTDP1, KLHDC10, SYPL1, GABRB3, TMEM86A, OTUD7B, PHF24, MRFAP1, THAP6, DHX38, FAM91A1, AMOT, CHIT1, PRRC1, MOB1B, OGN, PURB, RASSF1, ATP9A, ASIC1, VCPIP1, IFNA2, NPHP1, CNOT7, STX6, POMT2, ZNF740, KLHL42, TNFRSF21, TRIQK, COG8, LATS2, NKAPD1, NCOA5, GPR176, SLC16A1, SLC19A2, TMEM243, MATCAP1, PCDHA5, NKAIN1, RFX7, CXCL12, RAB10, SLC5A1, BTBD3, TAB2, SPTLC1, MAP3K2, C11orf58, SLC6A6, API5, POLR1B, LACC1, PDE1C, SMG8, PIP4K2B, CCDC6, RAD50, YEATS2, GPR160, ZNF318, ANKRD27, STEAP2, B3GALT2, SPDYE3, ALG13, ZCCHC4, STRBP, SEC11A, RUNX1T1, SPRYD3, MAP4K5, C1orf21, ZCCHC3, DCK, ZNF470, CELF1, TMPRSS13, SGTB, PDS5A, UBE2G1, CNTNAP1, PDE12, DEF8, KCNV1, ENSA, HSP90AA1, SDK1, SLC9D1, CLDN11, SLFN11, ZHX1, OR51E2, ERC2, PRPF38A, HDAC4, F2RL1, GOLGA1, SH2D4B, GABRA4, MTOR, PDHX, KMT2D, ASIC2, ERVFRD-1, RBM23, ALG10, ONECUT1, SSH2, GNAI3, CCNE2, ITSN1, FCRL5, SBF2, KRT24, CEP85, CCDC107, SSTR1, NR2F2, PHF20L1, PALLD, FAM133B, GABBR1, THBD, EML1, GSS, LMTK3, ETV3, ESS2, HIF1AN, SHE, KCNJ11, IPO8, H1-0, CAVIN1, LMAN2, CACFD1, ANKRD50, MEST, NAV3, PTHLH, ASAH1, CTDSPL, AP5S1, TSPAN2, ACTR1A, NEURL1B, DUSP10, OLFML2A, KLHL14, NCAPG, FOXO3, PSTPIP2, BMPR2, SUN1, SNF8, OPRK1, DIMT1, SEZ6, MEIS2, ADGRE2, MED23, BCLAF1, EPHA3, EGFR, TEDDM1, PAPPA, REV3L, RIOX2, CAPZA2, PDXDC1, PRELID3B, PDE4D, WNT5A, ENOX2, MXD1, BEX2, DDX52, ZFAND5, UBXN4, MATCAP2, USP47, ZNF845, SIGMAR1, HSPA12A, CCL21, DIS3, ZNF18, CCDC89, MYO9B, NDFIP2, NEMF, EPHA7, GNAT1, SDCBP, ZNF462, LRRC14, ARL4A, SVOPL, INSM1, PGAP1, NETO2, ZNF473, ARL10, SEMA3D, TMEM14C, ZNF460, HR, DENND11, TRIM39, SLCO1A2, SYBU, YAP1, TMED10, NKAPL, E2F6, C10orf62, FAM114A2, VPS39, CEMIP, TBX2, TMC5, BFAR, PDCD7, UBR3, AFF4, CCDC25, ENTPD5, JADE2, GPAM, DSCAM, ECE1, ZBTB39, HS6ST2, GMPS, ALG9, PPHLN1, SOX4, CD53, BCL2A1, RAP1B, VWA8, WIPF2, COL2A1, TPO, QTGAL, WARS1, IPO9, PCDHA13, SLC25A10, GANAB, TUB, FADS1, MYO6, TCF3, SGCD, ZFP64, KLHL21, AMIGO2, FOSL2, VTA1, HCN1, ELAC1, RUNX1, DIO2, MTSS1, POLR3H, TAOK1, TPPP, CREB3L2, HOXA1, TTBK2, FRAS1, CILK1, CEP350, MED13L, TSKU, C1orf226, SLC7A2, MPP2, SELE, PLPPR4, SPHKAP, DLX5, VANGL1, MTR, PARM1, MBTD1, TTC28, UBE2R2, SORT1, RANBP6, NHLH2, TXLNG, PEG3, TCP10L, RNF11, GDF6, HMGXB3, NHLRC3, FAM3A, MYCBP, RNF185, PXMP4, RBMS3, SH3GLB1, UBE2W, ZNF417, KCTD16, ADAM22, ING5, PMP2, BLTP3A, PCSK9, TRAPPC10, ZNF532, UST, SETDB2, BRCC3, NAA15, ZMAT2
Column: DataSheet_1.xlsx-DownregulatedNormalvsControl-Generated_at_2019_06_05_18_03_19
Caption: Click here for additional data file

Paper: PMC6748029 (part 3 of 6)
